Paper: PMC12234975
Gene lists read by software from the paper's tables and supplementary files (Rummagene). Names were converted to human gene symbols, whatever the organism studied; row order is not kept.

Column: 41467_2025_Article_61057.nxml-Table_1-Gene
Genes (37): ACTA2 ALPL ANKRD1 BCL2 BDNF BGN BIRC5 CCL2 CCL3 CCL5 CCN1 CCN2 CCNA2 CCND1 CD68 CREM FGF2 GAPDH GNAS GPR153 ICAM1 IL6 ITGAM LUM MKI67 MYC MYH11 NR4A1 PCNA PDGFB PTGS2 RUNX2 SPP1 TAGLN TNF VCAM1 VEGFA

Column: 41467_2025_61057_MOESM4_ESM.xlsx-Fig_2-Unnamed_25
Genes (7): ACTA2 GPR153 ICAM1 MKI67 MYH11 PCNA TAGLN

Column: 41467_2025_61057_MOESM4_ESM.xlsx-Fig_7-Unnamed_18
Genes (7): CCNA2 GPR153 ICAM1 MKI67 PCNA TNF VCAM1

Column: 41467_2025_61057_MOESM4_ESM.xlsx-Supplemetary_Fig_5-Supplemetary_Fig_5A_RNA_sequencing_data_for_HEK293T_cells_with_GPR153_knockdown_GPR153_overexpression_and_control; 41467_2025_61057_MOESM4_ESM.xlsx-Supplemetary_Fig_5-Unnamed_11
Genes (25): ADCY1 ADCY10 ADCY3 ADCY5 ADCY6 ADCY7 ADCY9 GPR153 PDE10A PDE11A PDE12 PDE1A PDE1B PDE2A PDE3A PDE3B PDE4A PDE4B PDE4D PDE5A PDE6D PDE7A PDE8A PDE8B PDE9A
